Paper: PMC9391376 (part 1 of 2)
Gene lists read by software from the paper's tables and supplementary files (Rummagene). Names were converted to human gene symbols, whatever the organism studied; row order is not kept.

Column: 41467_2022_32670_MOESM4_ESM.xlsx-Inf_vs_Nod_TUMOR_AOI-Target_name; 41467_2022_32670_MOESM5_ESM.xlsx-Inf_vs_Nod_STROMA_AOI-Target_name
Caption: covering tumor-stroma interfaces with infiltrative morphology (distributed across 6 infiltrative BCC samples) (Supplementary Fig. **1**)  Supplementary Data 1
Genes (1794): JAG2 APOB COL6A6 IL25 GAS1 PRKCE TNFRSF13C CDKN2A RIGI EPO DTX3 PTTG1 IL33 PDPN PRR5 NPM2 SLC25A1 CCNE2 IL3 KIR3DL3 IL36R A2M FOXA1 PRAME OTOA MTF2 TPR POLR1G HLA-DRB5 CXCL14 RPS6KA5 LAIR1 NCR1 CARD9 CD46 CD4 SOX9 SRR E2F3 FLNC PLA2G3 STAT2 BRCA2 MMP3 PIK3R1 PLA1A NKX2-1 HERC6 GZMM MAP3K13 ACY1 RYBP LCP1 PHF6 E2F1 CACNG6 SERINC3 COL4A3 ADM HSP90B1 SPOP ITGA3 XCR1 WNT7B IL5RA DEFB134 IL1RAPL2 FGF7 RELN LRP5 PDGFC MEFV CXCL8 FGF1 IFNA2 CD40LG LY9 MAP2K1 PIK3CA DEFB1 CLU YTHDF2 TP53 ACVR1B FUT8 KLRF1 MAPK9 EYA1 NDUFS7 PIM1 BNIP3L IL2 VSIR TWF1 EGF RFC3 MAP3K12 CXCL11 KAT2B NAALAD2 PLAUR BBS1 SIRPA DNAJC14 TNFRSF10B ARG1 PSEN2 PITX2 PFKM NBN IRF2 ITK CD79A ZBTB20 COL5A2 WIPF1 GZMK CNOT2 CD96 MSR1 FCER2 CCNA1 FUT4 PRM1 CCR7 CEACAM6 MARCO FST IL6ST PLA2G2A RUNX1 PLA2G4A ITPK1 OAS1 JAK1 CENPF LIFR LILRB4 CACNA1D ATP11C RPS6 ILF3 MME GZMA TOLLIP NLRP3 FPR3 CREB3L4 MAGEA12 IFIT3 IL11RA CMA1 GATA3 MDM4 TNFRSF14 HLA-DMB KLRB1 PMCH WNT4 HDAC10 LAG3 CCR6 IL13RA2 PYCARD PPBP IFI27 TNC DST IL1B CDH11 FAM124B DUSP10 PSMB10 NSD2 SYT17 TNN TIAM1 CSF3R TTPA CAMK2B KRAS SERPINH1 CXCL2 AXIN1 CD244 WNT3A SIGLEC5 CD8B MAPKAPK2 MNX1 EOMES CDC7 CES3 IL34 RIMKLA GADD45A CDKN2B CPSF7 COX5B SAMD9 POLB SFRP2 ST6GAL1 FCAR CD1A SPO11 KMT2C MPL DTX4 ZC3H12A TSC1 TLR8 CIC PFKFB3 CD200 PURA PDGFA IL17B ID1 RAF1 NOTCH3 PDCD1 PCK1 H3C2 DUSP4 MASP2 PKM LEF1 SIRT4 LRP1 LILRA1 KMT2D CD209 GTF3C1 C1R MET FGF6 BID MLANA PPARG SOST LTA SF3B1 NUPR1 CD37 CD274 CCL8 ATF2 CD1E TTK SF3A1 FOLH1 HLA-E FZD3 ARMH3 FOXC1 CXCR2 IRF4 STING1 CCL16 MAPT TNFRSF1A LEFTY2 PRKCG BAD RBL2 CDC20 BAIAP3 FGF12 CFI NFE2L2 ABL1 IL6R CCL18 HOXA11 NTF3 OLFML2B S100B SMAD2 LYN MGMT CCR4 BLK POLR2D LILRA3 NDUFA7 CCNB3 PAK5 FGFR2 CUL1 PSMB5 PTCRA OSM VEGFD PTPRC IL17A IGF2R LAMA5 UBC MCAT SRP54 PLD1 FGF14 ROR2 LAMB4 TICAM1 HSPB1 SHC4 MAGEA1 SMAD3 TBXAS1 PTCD2 C3 CHEK1 PSEN1 GNLY IRF7 CEP55 DLL1 GRIA3 KLRC1 GNAQ CD164 CDH3 PARP12 SMC3 HAMP CYLD SPINK1 BCL10 TAF3 ITGAV BMP8A MR1 MASP1 CDC25C MRE11 SPN PGF DAXX ROBO4 SELL RASGRF1 NDC1 RNF43 CYP19A1 BRCA1 GPSM3 JAML THY1 ITGB2 LGALS3 CD36 GBP1 RORA NANOG CCL23 C1S INHBB SLC7A5 MAP3K8 DGLUCY COMP FCN1 PLCE1 INHBA ZEB1 CHEK2 MCM5 CXXC4 SETD2 FBP1 NDUFA2 CXCL12 LEP C6 ERCC2 IFNL1 PIK3CD ANKRD28 NTRK2 IL2RG VTCN1 ANGPT2 CFP CCRL2 FANCL BRD2 DDIT3 IL21 LBP CCL27 TANK ITGAE KLRG1 LYZ ELOB COL17A1 PRKCB EBI3 DSP ADORA2A COL24A1 CD22 BCOR GATA1 IL17RB MICB CDK1 CREB3L3 GLS NFKBIE ETS2 BMPR1B LDHA ERG POLD1 RAD51C ASCL1 G6PD TNFRSF10A CASP3 PMS2 TNFSF13B SGK1 FANCE PLA2G5 WT1 FCER1G TLK2 TSLP CTAGE1 DMBT1 STAT6 MAD2L2 C5AR1 RORC FANCB PSMD7 HSPA1A TNR CCL17 PVR NR4A3 IFI35 IL11 VEGFB HSPA2 CCND2 MPPED1 TCL1A H3C10 MAGEA4 RELB WNT5B BIRC5 ICAM4 CD6 CLEC6A FZD2 TMPRSS2 ATF1 BMP7 IDO1 ALDOC BATF NDUFA11 EPM2AIP1 THBD HAVCR2 SERINC1 KITLG ITGAM PAK3 ACTA2 TNFSF9 PPP3R1 GZMH DUSP1 CD84 MYD88 TNFRSF4 TREM1 NGF IRAK2 CDC25B IL32 NOS3 HLA-DRA IL6 GZMB SKP2 CCL4 PRF1 ERO1A PARP9 ECSIT CACNB2 GOT2 OAS3 CDH2 CEBPE NR4A1 ITGB1 PMEL RAD50 S100A7 C7 F2RL1 MAF FANCC IL23A CCL26 SLAMF7 CD38 CD83 SFXN1 NF1 H3C8 MST1R IL9 CREB1 ADH4 UBE2C WNT2B FYN GUSB WNT10B SPIB RB1 MYCT1 TNF ITGAX SREBF1 GIMAP4 HK2 SOS2 USP9Y LGALS9 UBB INPP5D BCL2L1 SPINK5 MUC4 TNFSF15 CALML6 CD63 SMARCB1 ME2 MSH2 TWIST2 SBNO2 RAD52 SLC11A1 PRKX PRDX5 SELP PSPH CAPN2 KEAP1 IL22RA1 RUNX1T1 IL1A MIF FH OLR1 BRD7 MYBL2 GRIN2B PPP3CB CCL25 IKBKE EP300 IRF1 KDM6A CXCR1 FOXL2 GADD45G APOC2 IL16 ANLN IL10RA E2F5 ISG15 PRDM1 GPI NCAM1 PPP2R1A CALML3 IL18RAP FGFR3 SRD5A2 SPRY1 CD74 FGF23 SLC16A1 SMC1B PTPRR STAT5B CREBBP IL3RA CCL20 HLA-DOB TNFAIP6 HK1 ICAM5 SAA1 CCNB1 MCM4 COL3A1 SLAMF1 RNLS DNMT3A LRP6 IFNG HMGB1 NDUFS8 LTB OPN3 CDH5 BNIP3 COL11A1 AKT2 CD44 CARD11 LY86 DSC3 FSTL3 C4B EPCAM NCOR1 MMP7 CTSW MBL2 ITGB7 IL23R GDF6 PLCB4 CD180 MYC PYCR2 ABCF1 OAT C8A FZD1 SELE PLAU AFDN DIPK2B ISG20 CASP8 DEPTOR MCM7 PECAM1 PAX8 HLA-DQA2 PTGER4 ENG IFT70A IFNA1 MED12 CD40 DNMT1 GPX1 FOXA2 TTR SIX1 COL11A2 OASL STC1 TMEM163 SHC2 HES5 PPP3R2 IFITM1 MMP9 TYK2 PEBP1 NFATC2 MMRN2 MMP1 NTRK1 PYCR3 SOX17 TIGIT MDM2 NGFR ETV1 MAVS PRKACB CCL1 BLNK MUC1 TLR3 SERPINB2 UQCRQ SFRP4 ADGRE1 ENO1 NUP107 ICAM1 LTBP1 DDIT4 MAP3K20 SOCS3 CXCR6 LGR5 NDUFB1 FAAP24 CMTM6 JAG1 CD28 TBP CASP9 STK11 JAK2 CD80 NOD2 AMH NDC80 CACNA1E COX6A1 CACNA1H WNT7A PLA2G4E MYCN RAB7A CTSH TNFSF18 MCAM GLUL AURKB MIA F12 FZD6 CXCL6 CD276 FOS MSRB2 CCL5 PRMT8 NAT1 POU2F2 ITGB8 IDH2 NODAL MAPK12 RAG1 TICAM2 ITGA1 TNFRSF17 IGFBP3 RFC4 GNGT1 PRKAA2 MAP4K2 PLCG2 SPANXB1 FASLG ORC6 CLEC5A AKT3 TXN2 SH2B2 THBS1 RAC2 CCNA2 ALCAM COL2A1 NASP FAP TREM2 CD27 IL22 MXI1 PPP2R2B APP CDKN2D TGFB1 HLA-DPB1 PDGFB ENDOG BTK IRGM PRUNE1 FZD9 APOA1 GTF2H3 C8G SYK MCL1 FANCF CMKLR1 PRKAR1B DUSP8 F13A1 NRDE2 CD34 APOE TCF7L1 FOXO4 PBX3 SNAI2 RAC3 NOTCH2 TNFSF11 BAX TLR6 ALDOA HOXA9 TFDP1 CD3D HPRT1 VCAN POU5F1 TNFRSF10D TPI1 TPM1 IL26 CD8A LRP2 ZAP70 MS4A1 COX6B1 CLEC4E ALKBH2 TCF3 EDN1 BMP6 FGF19 MAP3K14 TAPBPL MAPK14 SOX2 FGF22 TXNIP FGF17 DKK1 PLK1 FZD4 CD68 EFNA5 ASNS SPRY2 CDKN1C MAGEC2 GPR160 PSMB9 ATP5ME ATM PTGDR2 NID2 IL1RN NEFL XRCC4 JAM3 NCF4 CD1B CASP10 HCK APLNR LRRN3 TAP2 SMO UBE2T PPARGC1B EFNA2 SERINC5 WNT11 TCL1B RRAD NSD3 MAML2 PPP3CA IRF5 PLAT TRAF7 CKLF PNMA1 MAPK11 IFNGR1 MRC1 PRKCA ID4 SMPD3 ITGA4 BIRC3 NKG7 MS4A2 NFATC3 MS4A6A MICA TNFRSF9 AR PRKAR2B HLA-DQA1 CXCL3 RIPK1 LEPR COL4A5 MLH1 PTPN5 SMAD5 SPP1 DLL3 FGF16 UQCR11 ICAM2 ICOS MMP11 BMI1 EFNA3 ANXA1 GADL1 P4HA2 LAIR2 KRT19 LDHB RHOB CDKN1A MAPK8IP1 RAD51 BBC3 CDKN1B UBA7 ELANE ACTR3B IRAK1 NSD1 TOP2A POLR2A SHC3 SOCS2 ABCB1 WRN CACNB3 PIK3R5 C3AR1 EGR2 VEGFA ARG2 FADD RIN1 EGR1 MSH6 CD58 IFNAR1 KLF4 RSAD2 NPM1 SOX11 WNT6 H2AX MAPK8IP2 GNG4 ZBTB32 ANGPT1 HLA-DRB4 RELA NDUFA3 KLRK1 FZD5 NKX3-1 B2M ATOX1 PHGDH ITGB6 MCM2 STK11IP TAB1 FEZ1 FGF21 SIGIRR PTEN IL1R2 CACNA2D3 FGF5 CRLF2 TPTE RXRG CD81 BCL6B AKR1C4 BLVRA CHAD ELMO1 CNTFR SIGLEC1 FGF18 PSMB7 MAPK8 TLR2 POLE2 LAMC3 ATG12 RPLP0 MELK SPA17 TAPBP IL12RB1 CLEC7A NRAS EIF4EBP1 IFIH1 HLA-G APOL6 CACNA2D1 RASGRP2 DTX3L HDAC1 APOM ACTB APH1B ATRX TNKS HMGN5 STAT3 JADE1 KYAT1 POLD4 PLA2G1B ETS1 SRSF2 ERCC3 TGFBR1 CDK4 CX3CL1 MAP2K4 TNFSF14 CX3CR1 TFE3 IL13 IL19 FLG EZH2 TMEM140 ACVR1C HELLS PTGS2 RASA4 ICOSLG CACNA1C COX4I1 ITGA8 BAGE NKD1 KRT1 NDUFB4 PGM2 LAMP3 CCNE1 CXADR SIRPB2 ENTPD1 ASPA ANP32B KIT SELPLG NFATC4 HSD17B8 NTHL1 PSMC4 AMER1 MAPK3 SELENOK FZD8 NFKB1 HRAS NT5E IL10 TWIST1 GSK3B SP1 TFEB FOXP3 RRM2 ITGA2 ZBTB16 TSPAN7 KDR FGF2 NOD1 FZD7 SPRY4 NDUFA13 KRT7 CD2 ITCH IL12A NDUFB7 FPR1 SFN IL17F C2 PUM1 ITGB4 FOXM1 PPP2R3A CXCR3 SFRP1 IFNAR2 FLNB SMAD9 PBK PARP4 IL18R1 LILRA4 CD19 SAMSN1 IL18 NDUFB10 IL12RB2 TNFSF12 SLAMF6 BIRC7 COL6A3 KIF2C PRKAR2A TAP1 STAT1 KRT17 RANBP2 PIN1 DPP4 MX1 RPS6KA6 ETV4 CDH1 PCNA SERPINB5 CXCL5 FGF4 ITGA6 CD1C FUBP1 MFGE8 GATA2 MTF1 MAPK10 TFRC NUF2 JUP TCF7 PSMB8 AICDA CLEC4C CSF1R IL7 SLC16A2 HMGA2 CHIT1 MAP3K1 DKK4 TLR1 MEF2C CAMP TNFSF4 CBL PSAT1 IER3 FGFR4 H3-5 BRIP1 CBLC ID2 CD24 HLA-DRB3 NECTIN2 FLT1 IL2RB C5 GPC4 RRAS2 GDF15 ARNT2 MAP2K2 EFNA1 HDAC11 CCL28 IKBKB IL2RA GLI3 TLR9 SOCS1 BST1 ZEB2 MYB LCK CEACAM8 RPTOR HDAC4 CD160 CDC14A BMP5 VEGFC ERBB2 KRT18 IL4R PKMYT1 PRKCD CXCR5 CTSG DUSP2 NFKB2 ALKBH3 TMUB2 EXO1 SLC2A1 CACNA1G FCGR1A S100A12 CCR5 SIGLEC8 ADH6 ATR MLPH GOT1 NF2 EGFR PLOD2 GAGE1 CD69 GNG7 IL12B BCL2 MAGEB2 SH2D1B ATP5F1D WIF1 RPA3 P2RY13 TGFB2 ADAM12 RUNX3 ARID1B IL15RA WNT10A MLF1 TNFRSF13B PASD1 PROM1 ZIC2 TGFBR2 CYP8B1 BTLA LFNG CD7 CASP1 MKI67 PML H3-3A ATP2A2 MTOR TNFRSF1B PDZK1IP1 BAMBI SNAI1 CTAG1B CDKN2C CEBPB ICAM3 GADD45B NEIL1 FCGRT NDUFA1 STAG2 ASXL1 MRPL19 FLT3 TIE1 CSF2 COL5A1 LTBR DOCK9 UTY PRLR IL24 TNFRSF11B CCL24 CXCL9 ARNT TOX PGPEP1 PPP2R2C CD79B GPX4 PMAIP1 LILRB3 PLA2G4F WDR76 IL7R GRIN2A PPARGC1A DDB2 ESR1 GIMAP6 TP73 CD9 CCND1 VHL RPL7A TACSTD2 SOX10 CDK2 CD33 PALMD EIF2AK2 SETBP1 RASGRP1 LRRC32 PGR ERCC6 PDCD1LG2 PSMB2 LCN2 PIK3R3 PRKACG HES1 WNT5A IBSP RHOA PRKDC CXCL1 TRAF2 NECTIN1 ACVR2A CACNG4 ASL ASPNAT COXFA4L2 OAS2 IL15 HHIP HSPA6 CXCR4 GRB2 SIN3A CCR3 AKT1 CSF1 SMAP1 HLA-DQB1 GABPA CCL21 TMEFF2 CD53 ACOT12 LAT LIF PPL PIK3CG LAMC2 IRF8 IL22RA2 FOSL1 CST2 COL1A1 FCER1A C9 CT45A1 DAB2 SPACA3 TRIM21 IRF9 IL33R CYBB STAT4 FZD10 TBK1 IL21R PDGFRB NDUFA12 CTCFL NOTCH1 FUT7 TXK AURKA REN LTK MS4A4A HDAC2 CCR9 CD14 PLA2G4C RAD21 GHR NRP1 APOC3 KRT10 BATF3 FBXW7 CEBPA TUBB GNA11 APOA4 PLA2G10 IRAK4 GRIN1 RPS27A DLL4 SH2D1A APC AMBP CFB PIK3CB NDUFB11 BAP1 EHHADH ITGA9 L1CAM ALK CLEC4A RIPK2 PAX3 PC TERT CFD PF4 S100A9 FGF9 PRL IFI16 IFI6 CCL19 BMP4 PRC1 SOD1 CSF2RB CRABP2 FOXJ1 KDM5C TRAT1 API5 TLX1 KRT14 AXL BRD3 ULBP2 COL27A1 IL4 AQP9 REL JUN PTPN11 HNF1A BCL6 CLCF1 ARID1A MBNL1 GMIP PDGFD CLEC14A WNT3 C1QA EPHA2 NR3C1 SKP1 TNFRSF10C PNOC SMC1A KLRD1 MAP3K5 PTTG2 HMGA1 LEFTY1 IFNA8 SERPING1 HHEX VCAM1 ADGRE5 LOXL2 DUSP5 CGAS HDAC6 FGF13 FLT3LG HACD2 RICTOR ATG7 AIRE LTF FANCG HLA-B IFITM2 PBRM1 U2AF1 IL1RAP TMEM45B FN1 LAMB3 TYMP GLUD1 CEACAM3 CR2 REPS1 SSX1 NFKBIA TNFSF8 IGF1 HLA-C ELK1 PRKACA PBX1 S100A8 ATF3 XPA WNT16 CD86 IRF3 COLEC12 ROPN1 TRAF1 C8B TDO2 CD70 TET2 ARID2 CD3G IFNL2 RPL23 TNFSF13 TBL1XR1 TRAF6 CCL2 RPS6KB1 TPM4 TNFAIP3 CEACAM1 TNFRSF8 TNFRSF25 STMN1 CRP ITGA2B CD5 IFIT2 PKP3 WEE1 HDAC3 MECOM P4HA1 FEN1 MIB1 SLC1A5 LILRB2 AXIN2 BAG1 HLA-DPA1 HPGD IDH1 IL5 GBP4 C4BPA SERPINA1 ANGPTL4 HIF1A SNCA CTSS PLA2G6 FGF10 DUSP6 SGK2 IL27 BST2 CCL14 CD207 TIRAP CREB3L1 OAZ1 ROCK1 HGF LY96 LILRA5 MUTYH CXXC5 KBTBD8 SOD2 IRAK3 TNFRSF18 ITGB3 PPP3CC CHUK TLR5 LILRB1 IFNGR2 JAK3 IGLL1 TNFRSF12A PLCB1 IRS1 C1QB MAGEC1 CDC6 IL1R1 HLA-F CDK6 LAMA1 GNG12 HLA-DMA IL20RA LY6E SUV39H2 MBNL3 PVRIG TLR7 CACNA2D4 FPR2 TBX21 E2F4 NDUFB8 ETV7 MDC1 PIAS4 AREG NOG CD55 FGFR1 CXCL16 SHC1 MAP3K7 PRG2 CD247 BCL2A1 BCAT1 MAP2K6 NUMBL IKBKG RBX1 OTC ESR2 FLNA BLM TGFB3 CASP12 SOS1 BDNF RASAL1 CXCL10 CR1 GRB7 CMTM4 PYCR1 ITGAL IL17RA IGF1R ITGA5 CTSL UQCR10 NFIL3 RIMKLB POU2AF1 CCNO BRAF FGF3 FUT5 CD99 MRM2 PAX5 WNT2 DDX43 SMARCA4 MERTK TNFRSF11A THEM4 MPO PDGFRA HLA-DOA ATG16L1 ACSF3 GLI1 APOA2 CACNG1 MLLT3 CCL13 TECR PDK1 TRAF3 IFNB1 CDC25A CACNB4 COL4A6 JUNB ADA TLR4 CTLA4 PTCH1 TLR10 IHH POLR1B MNAT1 TSHR CD47 NFKBIZ IFIT1 EIF5AL1 NLRC5 LAMP1 SDHA GNAS NFATC1 TYMS SSX4 HSD11B1 THBS4 ITGA7 PCK2 SMAD4 IL13RA1 MEN1 CD59 CACNA2D2 LAMA3 FAS NOS1 FANCA SYCP1 RASGRF2 RAC1 FGF8 ATG10 TAL1 FGF20 TNFSF10 TPO CXCL13 CREB5 FCRL2 HDAC5 CD1D CCL11 DTX1 CCL7 LIG4 CTNNB1 CPA3 LCOR GPT NCOR2 NFAM1 RIPK3 IL20RB CCR1 HDC CDC14B CCL22 CALML5 SERINC2 CD3E FGF11 ZNF205 DKK2 GBP2 HOXA10 KRT5 POLR2J CD163 CCR2 TBC1D10B RET C1QBP EIF2B4 CD48 CYFIP2 COL1A2 PPP2CB NOX1 PIK3R2 CD300A LAMP2 ASPG NOS2 HLA-A NDUFA6 DACH2 SEMG1 BRD4 RBP4 ATG5 CASP7 EWSR1 MFNG DUOX1 SPRED1 CSF3 SLC39A6 COL4A4 BMP2 MAPK1 AKAP1 CCL15 POLR2H HEY1 CCND3 RGMB EPOR

Column: 41467_2022_32670_MOESM10_ESM.xlsx-KEGG_Hedgehog_signaling_pathway-Gene_Set_Enrichment_Analysis_GSEA_https_www_gsea-msigdb_org_gsea_msigdb_cards_KEGG_HEDGEHOG_SIGNALING_PATHWAY
Caption: the average expression per cell of genes belonging to several gene signatures (Supplementary Data **7**)  Supplementary Data 7
Genes (56): WNT7B WNT9A WNT11 WNT3 WNT2B CSNK1G2 WNT4 GAS1 GLI2 LRP2 WNT5A PRKACG WNT3A BMP2 BMP8B DHH PTCH2 BMP5 SUFU BMP6 PTCH1 CSNK1A1 WNT16 PRKACA WNT8A STK36 BMP7 CSNK1G3 BMP4 GSK3B PRKX ZIC2 SHH WNT8B WNT10B WNT6 GLI1 CSNK1G1 WNT5B CSNK1A1L WNT7A SMO FBXW11 WNT1 BMP8A CSNK1E WNT10A BTRC HHIP RAB23 GLI3 PRKACB CSNK1D IHH WNT2 WNT9B

Column: 41467_2022_32670_MOESM10_ESM.xlsx-KEGG_Basal_Cell_Carcinoma-Gene_Set_Enrichment_Analysis_GSEA_https_www_gsea-msigdb_org_gsea_msigdb_cards_KEGG_BASAL_CELL_CARCINOMA
Caption: the average expression per cell of genes belonging to several gene signatures (Supplementary Data **7**)  Supplementary Data 7
Genes (55): FZD5 WNT16 WNT10B WNT2 WNT10A GLI2 DVL1 SUFU WNT7B CTNNB1 WNT5B WNT9B GSK3B WNT1 STK36 WNT11 WNT2B APC2 TCF7 BMP2 FZD4 GLI3 WNT8A FZD9 GLI1 HHIP WNT5A AXIN1 LEF1 DVL3 SMO WNT7A WNT4 TP53 WNT9A DVL2 FZD10 PTCH2 FZD3 AXIN2 FZD7 FZD8 FZD2 TCF7L1 FZD1 WNT3 BMP4 WNT8B WNT3A WNT6 PTCH1 TCF7L2 FZD6 SHH APC

Column: 41467_2022_32670_MOESM10_ESM.xlsx-Bulge-Takahashi_R_et_al_Defining_Transcriptional_Signatures_of_Human_Hair_Follicle_Cell_States_J_Invest_Dermatol_140_764-773_e4_2020
Caption: the average expression per cell of genes belonging to several gene signatures (Supplementary Data **7**)  Supplementary Data 7
Genes (131): ATF3 PPT1 RCAN1 GLUL SOSTDC1 MAP1B CCND2 TGFB2 TCEAL3 IER3 SOCS3 ARL4D STK17A DSG2 APP FRZB SLC3A2 TUBA1A CYP1B1 SFRP1 GCLM IL20RB TNFRSF12A EFEMP1 FAM171B BCAM MYC TUBB2A RARRES2 CCNL1 AKAP9 SWAP70 SCPEP1 SDC2 RAB34 GOLIM4 DUSP1 ADIRF N4BP2L2 KRT8 NTRK2 GADD45B ATP1B1 MYL9 ABRACL MITF LITAF ITGB1 ITM2A CREB5 PHLDA1 CTSF CYBA SLC25A4 KRT15 NDRG2 SRGAP1 CAV1 GSN KCTD1 DHRS7 ACAT1 CHST2 IGFBP7 NR3C1 PIK3C2G SPATS2 PDPN IRF1 FLRT3 FTL JUND FTH1 IFITM3 SDC4 TCF12 LHX2 FZD7 ANXA1 PALLD NPPC FILIP1L KRT19 SHISA2 CXCL14 UBE2B PALMD NFIC FGL2 TENM2 FOSB SEC62 TSC22D1 COL17A1 DIO2 SLC40A1 BTG2 NUDT14 FAM229B FCGRT DCN THBS1 LGALS1 GPNMB EMP3 CDH13 KLF10 UROD CTSK DNAJB4 CCL2 PNRC1 EFNA5 RRBP1 CRYAB HSPA6 ACP5 NPC2 PPP1R1C SLC12A2 LMCD1 NET1 DST SYNGR1 DNAJB9 TGDS LBH SGK1 S100A6 NAP1L1 MAFF

Column: 41467_2022_32670_MOESM10_ESM.xlsx-Isthmus-Takahashi_R_et_al_Defining_Transcriptional_Signatures_of_Human_Hair_Follicle_Cell_States_J_Invest_Dermatol_140_764-773_e4_2020
Caption: the average expression per cell of genes belonging to several gene signatures (Supplementary Data **7**)  Supplementary Data 7
Genes (78): C6orf132 CYP1B1 TNFRSF12A AQP3 CTNNAL1 CAV1 IER3 ITM2A CD109 FRZB LHX2 ATF3 LMCD1 CDH13 RCAN1 ANXA1 SOSTDC1 SYNE2 BCAM MAP1B FAM114A1 KLK11 ANXA3 PLK2 PDLIM2 PALMD CXCL14 SOCS3 IL20RB FILIP1L CNN3 CCL2 CRYAB KRT5 SDC4 RBP1 PTN MYC CCNL1 LURAP1L KLF10 EFNB2 TMSB4X CLMB C19orf33 RAB32 KRT8 DST SRGAP1 PHACTR2 AVPI1 CITED2 MAFF FAM229B GSN ABRACL PALLD TPM1 CHST2 LGALS1 CARD16 TMEM98 IFITM3 NR3C1 CALD1 BBLN KRT15 COL17A1 PDPN S100A6 EFEMP1 NET1 KCTD1 TGFB2 SOX4 THBS2 PPP1R1C APP

Column: 41467_2022_32670_MOESM10_ESM.xlsx-IFE_basal_1-Takahashi_R_et_al_Defining_Transcriptional_Signatures_of_Human_Hair_Follicle_Cell_States_J_Invest_Dermatol_140_764-773_e4_2020
Caption: the average expression per cell of genes belonging to several gene signatures (Supplementary Data **7**)  Supplementary Data 7
Genes (65): CCL2 B2M NFIC DUSP1 CTSB NR4A1 HOPX ANKRD37 TUBB4B CLEC2B TXNDC17 IL20RB FAM133B AQP3 TNFRSF12A ADM GADD45B RGCC NCOA7 NFKBIA EHF WDR43 RASD1 CKB HBEGF EDN1 ANXA1 ZC3H12A CDCA7L LY6E KRT15 BRD2 KRT14 PMAIP1 TIMP1 ABI3BP CITED2 TP53AIP1 DST ATF3 AVPI1 IFITM3 ETS2 HES1 SLPI CA12 SYNE2 IMPA2 FTL CXADR PLK2 COL17A1 MT1X SLC2A1 CDH13 ID2 TYMP BTG2 CBR3 TSC22D1 FGFBP1 CTNNAL1 KLF4 WNT3 DUSP2

Column: 41467_2022_32670_MOESM10_ESM.xlsx-IFE_basal_2-Takahashi_R_et_al_Defining_Transcriptional_Signatures_of_Human_Hair_Follicle_Cell_States_J_Invest_Dermatol_140_764-773_e4_2020
Caption: the average expression per cell of genes belonging to several gene signatures (Supplementary Data **7**)  Supplementary Data 7
Genes (33): BBLN TPM1 KLK5 APMAP ASS1 NCOA7 CHCHD10 CHI3L2 EHBP1 LY6E COL17A1 SAA1 IMPA2 S100A9 THBS2 SOD2 NPM3 PDZK1IP1 MGST1 PDPN CHI3L1 PTN TKT CTSB TP53AIP1 CYP27A1 NOB1 AVPI1 CCL2 TMEM98 EGLN3 TIMP1 CDH13

Column: 41467_2022_32670_MOESM10_ESM.xlsx-IFE_spinous_1-Takahashi_R_et_al_Defining_Transcriptional_Signatures_of_Human_Hair_Follicle_Cell_States_J_Invest_Dermatol_140_764-773_e4_2020
Caption: the average expression per cell of genes belonging to several gene signatures (Supplementary Data **7**)  Supplementary Data 7
Genes (103): CSTA CA12 VDAC1 RPL22L1 S100A16 SLC38A2 GSTA3 RHOV CENPP IMPA2 TMEM45A KCNK7 CA2 KRT1 CYB5A NSG1 STX11 S100A9 MT1X RND3 LDHA NFKBIA HBEGF PDZK1IP1 KRT10 F12 BBC3 TPPP3 S100A7 IL1RN S100A11 TMEM154 CKMT1A DBI FABP5 BZW2 CLCA2 PKP1 TNFRSF19 NMU OVOL1 DSP CHCHD10 ATG3 ATF3 EMP2 SH3BGRL3 MFSD2A SLC25A5 DUSP1 KLF4 CHP2 LGALS7B ETS2 CLEC2B GSTA4 YBX3 CRABP2 FGFBP1 TYMP HCAR2 B2M SLC2A1 DSG1 DEFB1 HES1 EMP1 ITM2B SFN S100A8 SERPINB5 SDR16C5 HSPA5 EHF RAB25 LGALS7 PMAIP1 LDLR CCND1 NCOA7 TACSTD2 COXFA4L2 KLF6 AQP3 ZC3H12A LYPD3 GATM TUBA4A PPP1R14B KLF3 ALDH2 GLTP CERS3 NFKBIZ PHLDA2 LAD1 ANKRD22 LY6D MAL2 TMEM40 RORA DMKN KRTDAP

Column: 41467_2022_32670_MOESM10_ESM.xlsx-IFE_spinous_2-Takahashi_R_et_al_Defining_Transcriptional_Signatures_of_Human_Hair_Follicle_Cell_States_J_Invest_Dermatol_140_764-773_e4_2020
Caption: the average expression per cell of genes belonging to several gene signatures (Supplementary Data **7**)  Supplementary Data 7
Genes (108): VSNL1 SCEL KRT6A CLMB EHF HEBP2 KLK1 COX8A FABP5 FGFBP1 CTSB KRT5 CLDN1 BBOX1 LGALS7 ACAA2 S100A16 PPP1R14B SUSD4 GSTP1 RBP1 S100A7 PDZK1IP1 SBSN S100A2 CSTB MARCKS CST6 CIDEA CALML3 LYPD3 LDHA ZG16B KLK11 PPIF NDRG1 TACSTD2 RHOV IGFL2 S100A14 SPRR1B SDCBP2 PDXK CHI3L2 CRABP2 TPI1 LY6D C5orf46 KRT17 PKP1 TMEM45A GGT6 GATM BBLN TUBA4A IFFO2 DSG1 KRT6B COXFA4L2 TMSB10 SACK1A S100A9 EMP2 GJB2 CHI3L1 RND3 CTSC S100A11 NAGK SDR16C5 CALML5 CHCHD10 EPHX3 RAB25 DSP MGST1 APOE CLDN4 DMKN GSTA4 S100A8 LGALS7B SLC25A5 ALDH3B2 PGAM1 SH3BGRL3 PGK1 GMDS CYB5R2 DSC2 EFHD2 CREG1 PHLDA2 SPINK5 COMTD1 IMPA2 TP53AIP1 TRIM16 PTN TPM1 GJB5 DEFB1 NCOA7 KRT14 CARD18 TYMP CYP27A1 CSTA

Column: 41467_2022_32670_MOESM10_ESM.xlsx-IFE_spinous_3-Takahashi_R_et_al_Defining_Transcriptional_Signatures_of_Human_Hair_Follicle_Cell_States_J_Invest_Dermatol_140_764-773_e4_2020
Caption: the average expression per cell of genes belonging to several gene signatures (Supplementary Data **7**)  Supplementary Data 7
Genes (155): GLTP CA2 RAB11A S100A16 CNFN GJB5 CENPP PPP1R14B PKP1 ITM2B CERS3 BDH1 LYPD3 FGFBP1 ALDH3B2 SDR16C5 DEFB1 F12 EBPL DMKN ALDH2 LY6G6C HMGCS1 PON2 CIDEA TMEM45A NAGK GGT6 PHLDA2 AQP3 DSC1 S100A9 LY6D TMEM40 CHCHD10 YBX3 UBR4 KRT10 PYDC1 SPRR1A TYMP RTCB SFN TMEM147 RDH12 CMPK1 SERPINB3 CASP14 MPZL2 CALML3 CHP2 RNH1 PYCARD NOL3 IDH2 THEM5 DEGS2 GSTA3 SLC25A5 NUDT8 DSP RAB25 KRT6A TRIM16 TMEM45B EMP2 S100A11 SRD5A3 SLPI SQLE RORA TMEM54 RHOV SERPINB4 PGK1 CSTB KCNK7 SLC2A1 SEMA3C SCEL HSPB1 GSTA4 NSG1 P4HB CKB S100A7 EPHX3 UCHL3 TUBA4A STARD10 CA12 DSG1 NDRG1 DBI TPPP3 ARLN IVL RBP1 CRABP2 STX11 GSTP1 MAL2 ZNF750 BBC3 S100A8 PRSS3 HBEGF AHNAK SERPINB5 PMAIP1 VDAC1 PLBD1 MGST1 CTNNBIP1 KRTDAP SULT2B1 CLCA2 NMU SPRR1B CALML5 LAD1 KLF3 ANKRD22 EHF PDZK1IP1 SPINK5 ACAA2 TSPAN5 SDCBP2 IMPA2 SPTSSB IL1RN SH3BGRL3 SLC39A2 CSTA SBSN SLC39A6 CYB5A CDKN2B S100A14 LGALS7B LDHA TACSTD2 PGAM1 FABP5 LGALS7 CKMT1A CARD18 TPI1 C19orf33 COXFA4L2 ELOVL4 CRB3 KRT1 TMEM154
